Paper: PMC10359957
Gene lists read by software from the paper's tables and supplementary files (Rummagene). Names were converted to human gene symbols, whatever the organism studied; row order is not kept.

Column: jamanetwopen-e2324380-s001.pdf-0-Gene
Caption: list of the members of the BCH Neurology Referral and Phenotyping Group appears in **Supplement 2**  eMethods. eTable 1. Clinical and Diagnostic Genetic Findings in 89 Patients With SNVseTable 2. A Phenotype-Driven Epilepsy Gene ListeTable 3. Nondiagnostic VUS in Epilepsy-Related GeneseTable 4. Novel Candidate Epilepsy Genes and Their Associated PhenotypeseTable 5. Clinical and Diagnostic Genetic Findings in 11 Cases With CNVseTable 6. Bivariate and Multivariate Regression Model of Phenotypic Variables to Diagnostic Yield by ESeFigure 1. Diagnostic Yield and Age of Seizure Onset According to Epilepsy TypeeFigure 2. Established and Candidate Epilepsy Genes in the Study CohorteFigure 2. Variant Types Among the Diagnostic SNVs and CNVseFigure 3. Clinical Features in Patients With Epilepsy Associated With Diagnostic Variants  Click here for additional data file
Genes (16): ATN1, ARHGEF9, CHD2, CYFIP2, BCL11A, CACNA1G, CSNK2A1, ARID1B, BRAF, ANKRD11, CSNK2B, BRAT1, BRWD3, CLN8, CACNA1A, CREBBP

Column: jamanetwopen-e2324380-s001.pdf-1-Unnamed_0
Genes (18): KCNMA1, FOXP1, GRIA3, KDM4B, KCNA2, GPHN, KDM6B, KCNQ2, GRIN2B, GABRA5, GRIN2A, FRRS1L, DEPDC5, DYNC1H1, GABRG2, EEF1A2, KCNQ3, GFAP

Column: jamanetwopen-e2324380-s001.pdf-2-KMT2E
Genes (15): NPRL2, POLR2A, PGAP2, POLG, OTUD6B, SCN1A, NBEA, NEXMIF, PCDH19, RORA, MTR, PPP2R5D, LGI1, MECP2, PRRT2

Column: jamanetwopen-e2324380-s001.pdf-3-Unnamed_0
Genes (12): SPTAN1, SON, AFG2A, SCN8A, STAG1, SCN1B, SLC12A5, SETD1A, SRCAP, SETD1B, STXBP1, SHANK3

Column: jamanetwopen-e2324380-s001.pdf-4-SYNGAP1
Genes (6): WDR26, UBA5, ZEB2, TCF4, TANC2, TRIT1

Column: jamanetwopen-e2324380-s001.pdf-7-ARHGEF9
Genes (25): ATIC, ASCL1, ATP6V0A2, ASPM, ASS1, ATP7A, ATM, ATP6AP2, ATP5F1A, AUH, ARNT2, ASPA, ARX, ASAH1, ATP6V1A, ARV1, ATR, ATP8A2, ATRX, ARSA, ASNS, ASTN1, ASL, ATP13A2, ARL13B

Column: jamanetwopen-e2324380-s001.pdf-8-AVPR2
Genes (29): BCAP31, BUB1B, BRAT1, BCOR, C9orf72, CAD, B9D1, CA8, MTRFR, BTD, BCS1L, CPLANE1, BCORL1, C12orf57, B3GLCT, BOLA3, BMP4, CACNA1D, BCKDHB, BRWD3, BCKDHA, B3GALNT2, CACNA2D2, B4GAT1, CALM2, CALM1, BSCL2, BCL10, BCKDK

Column: jamanetwopen-e2324380-s001.pdf-9-CALM3
Genes (28): CHKB, CCND2, CC2D1A, CEP120, CEP104, CDKL5, CERT1, CAMK2A, CCDC88C, CENPE, CASQ2, ADA2, CASR, CPAP, CCDC88A, CBS, CEP290, CDC42, CARS2, CD96, CEP41, CEP152, CERS1, CCBE1, CC2D2A, CEP57, CHD7, CASK

Column: jamanetwopen-e2324380-s001.pdf-10-CISD2
Genes (33): COQ9, COQ6, CLDN16, COQ8A, COG2, COG5, CLIC2, CNTN2, COL18A1, CNKSR2, COG7, CLCN1, CKAP2L, CLPB, CLCN4, COX10, CLN8, CLN6, CLP1, COG6, CNNM2, COQ2, CLN3, CLPP, CLN5, COG8, CNTNAP2, COA8, COG4, CLEC7A, CNPY3, COQ4, CLCF1

Column: jamanetwopen-e2324380-s001.pdf-11-COX15
Genes (34): DARS2, CTSF, CUL4B, CSF1R, CSTB, CRLF1, CRB2, DDOST, CRBN, CYP27B1, CPA6, CSPP1, CTC1, CRADD, CYP27A1, CRX, CTSA, COX7B, CPS1, DCX, CTSD, CXCR4, CPT1A, DBH, DBT, CPLX1, CTNNA2, D2HGDH, CPOX, CYP2R1, COX8A, DDB2, DAG1, CPT2

Column: jamanetwopen-e2324380-s001.pdf-12-DDX3X
Genes (31): DNASE1L3, DHCR7, DMXL2, DHFR, DHCR24, DPM1, DPM2, DLG3, DOCK7, DHPS, DUSP6, DNAJC19, DOLK, DLD, DPYS, DOCK6, DPYD, DEGS1, DIS3L2, DMD, DHDDS, DNAJC5, DOCK8, DGUOK, DNAJC6, DMBX1, DNM1L, DPAGT1, DEAF1, DENND5A, DPM3

Column: jamanetwopen-e2324380-s001.pdf-13-DYNC1H1_
Genes (35): EIF2B4, ELOVL4, ERMARD, EGF, ERCC2, EML1, ERCC8, ENG, EIF2AK3, ERCC3, EIF3F, EDN3, EPG5, ECHS1, EIF2S3, EOGT, EMG1, ECM1, EIF2B1, EIF2B5, ERCC1, EP300, EPM2A, ERCC6, EIF2B3, EARS2, EXOSC3, ETHE1, EIF2B2, EPCAM, ERCC5, EDC3, ERCC4, ERLIN2, EMC1

Column: jamanetwopen-e2324380-s001.pdf-14-EXT2
Genes (24): FAS, FADD, FAM111A, FEZF1, FARS2, FLI1, FGF8, FAR1, FKRP, FASTKD2, FA2H, FGF17, FDXR, CCNQ, FAT4, FKTN, HYCC1, FIG4, FBP1, FGFR3, FLNA, FBXL4, FBXO31, FDFT1

Column: jamanetwopen-e2324380-s001.pdf-15-FLRT3
Genes (23): FOLR1, FOXRED1, GAD1, FRRS1L, FMN2, GCSH, GALC, FXYD2, GATA3, FLVCR2, FUT8, FTL, FTSJ1, FCSK, GCM2, GBA1, GCDH, GCH1, G6PC1, FMR1, GAMT, FUCA1, FTO

Column: jamanetwopen-e2324380-s001.pdf-16-GDI1
Genes (29): GOT2, GLB1, GP1BB, GFM2, GNE, GNAQ, GLS, GK, GDNF, GLRB, GPAA1, GFM1, GLDC, GM2A, GLYCTK, GNS, GPC3, GJA1, GJC2, GOSR2, GMPPA, GNB5, GLA, GLI2, GLUL, GNAS, GMPPB, GLRA1, GPC4

Column: jamanetwopen-e2324380-s001.pdf-17-GPSM2
Genes (29): GRIA3, HCFC1, GRIN1, HACE1, HCN2, GRM7, HERC2, GRIK2, HDAC8, GYS1, HEXA, HEPACAM, GTPBP2, HEXB, HK1, GUF1, HADH, GSS, HLCS, GRM1, HESX1, GTPBP3, HAX1, GYS2, HGSNAT, GPT2, HIBCH, HCCS, GRN

Column: jamanetwopen-e2324380-s001.pdf-18-HMBS_
Genes (31): IQSEC1, HRAS, ITGB6, HPD, HPRT1, IQCB1, IDH2, HTRA2, HSPD1, HTRA1, HUWE1, IDS, ITPA, IRF2BPL, HYLS1, IER3IP1, HNRNPR, HMGCL, HSD17B4, IBA57, HNRNPH2, IFT140, INSR, HSD17B10, IKBKG, INPP5E, INS, HOXA1, IQSEC2, HNRNPU, HMGCS2

Column: jamanetwopen-e2324380-s001.pdf-19-IVD
Genes (24): KCTD3, KCNQ1, KARS1, KCTD7, KCNMA1, KATNB1, KCNJ6, KCNJ11, KAT8, KCNJ10, KCNJ1, JAM3, KATNIP, KCNJ13, KCNH1, KCND2, KDM5C, RUBCN, KCNE2, KCNK4, KCNB1, KCNH5, KDM6A, KDM5B

Column: jamanetwopen-e2324380-s001.pdf-20-KIAA0586
Genes (26): LIAS, LBR, LIPT2, KIF7, LARS1, KIFBP, LARS2, KPTN, LAMA2, LAMB1, LIG4, KIF1A, LARGE1, BLTP1, KRAS, KIF5C, KMT5B, KIF2A, LIPT1, KLHL15, KLLN, KRIT1, L1CAM, LAMC3, KIF4A, L2HGDH

Column: jamanetwopen-e2324380-s001.pdf-21-LMBRD1
Genes (32): LMNB2, MEFV, MAPT, MED12, MED17, MAN1B1, MDH2, MANBA, LYST, MCCC1, LRPPRC, MCCC2, LSS, MDH1, MED23, MFF, METTL23, MED25, MAFB, MATN4, LRAT, MECP2, MEGF10, MAP2K1, MBTPS2, MC2R, MCPH1, LONP1, MAGEL2, MBOAT7, LRP2, LNPK

Column: jamanetwopen-e2324380-s001.pdf-22-MFSD2A
Genes (37): MKS1, MRPS22, NAGS, MKRN3, NALCN, MTO1, MVK, MMAA, MPDZ, MGP, MYO5A, MOGS, MMACHC, MSX2, MFSD8, MTM1, MTOR, MMADHC, MGAT2, MRAP, MTHFS, MTRR, MLC1, MID2, NAGA, MPC1, MTR, MN1, MTFMT, NADK2, NAGLU, MTHFR, MOCS2, NAA10, MOCS1, MLYCD, MPDU1

Column: jamanetwopen-e2324380-s001.pdf-23-NARS2
Genes (36): NDN, NDUFAF2, NDUFAF5, NIN, NECAP1, NDUFS4, NDE1, NDUFS8, NDUFAF3, NDUFS1, NGLY1, NID1, NDUFS7, NDUFAF4, NHLRC1, COXFA4, NDUFA12, NDUFA9, NDUFA10, NDUFA11, NDUFAF6, NDUFS3, NEK9, NDP, NDUFV2, NDUFV1, ASPNAT, NDUFB11, NEXMIF, NDUFS6, NFIA, NDUFA2, NDUFA1, NEU1, NDST1, NDUFS2

Column: jamanetwopen-e2324380-s001.pdf-24-NIPA1
Genes (26): NPC1, OCRL, NRAS, OTUD6B, OPHN1, NUS1, NPC2, NNT, OFD1, NSDHL, OCLN, NODAL, NSUN2, PAH, NUBPL, OTC, NRROS, NR2F1, NPHP1, NSF, P4HTM, NLGN4X, PAFAH1B1, OXR1, NIPBL, NUP214

Column: jamanetwopen-e2324380-s001.pdf-25-PAK1_
Genes (36): PAK3, PEX3, PC, PDGFB, PEX14, PET100, PEX2, PEX10, PEX1, PDP1, PEX5, PCYT2, PDSS2, PDE6D, PEX6, PCLO, PCDHB4, PANK2, PEX19, PCCA, PCDH19, PCDH12, PDHX, PEX13, PCNT, PARS2, PEX11B, PDHB, PCSK1, PDHA1, PEX26, PCCB, PEX12, PCK1, PDGFRB, PEX16

Column: jamanetwopen-e2324380-s001.pdf-26-PEX7
Genes (37): PIGN, PGAP1, PMM2, PHOX2B, PIGH, PLP1, PLPBP, PGAP3, PLAA, PIGL, PHGDH, PIGS, PLCB1, PIGU, PLA2G6, PHACTR1, PIGB, PIGQ, PIGT, PIGW, PIGY, PMPCB, PGAP2, PIGC, PGK1, PIGP, PIGA, PIK3CA, PIEZO2, PIGG, PIGM, PIK3R2, PI4KA, PIGO, PIGV, PHF6, PLK4

Column: jamanetwopen-e2324380-s001.pdf-27-PNKP
Genes (28): PLPBP, PNPLA8, POMGNT1, PROKR2, PRODH, PQBP1, POMT1, PRF1, POLA1, PRMT7, PNPO, PRICKLE1, PRDM8, PPT1, POLR3A, POLG2, PROP1, PRSS12, POLG, PREPL, POMK, PPOX, POLR2A, PRKDC, POMT2, POMGNT2, POU1F1, PPM1K

Column: jamanetwopen-e2324380-s001.pdf-28-PRUNE
Genes (31): RAB18, PTEN, PTS, RARS1, PTCHD1, PTPN23, RAB11B, PSAP, RARS2, RAB3GAP1, RALGAPA1, PTF1A, RAB39B, RAB3GAP2, PTH, RECQL4, RELN, RDH12, PUS3, PTPN22, RBPJ, PSPH, RAB27A, PSAT1, RAD21, QDPR, PSMB8, RALA, RBM10, RD3, RANBP2

Column: jamanetwopen-e2324380-s001.pdf-29-RERE_
Genes (31): RPS6KA3, SCARB2, SAMHD1, RHOBTB2, SC5D, RNASEH2C, RPL10, RRM2B, SASS6, SATB2, RNF125, ROBO3, RNF113A, RYR3, SCAMP5, RMND1, RNASEH2B, RTTN, SCN11A, RFT1, RTN4IP1, RUBCN, ROGDI, SCN10A, RORA, SCN2B, RPIA, RNASEH2A, RPGRIP1L, RNF13, RNASET2

Column: jamanetwopen-e2324380-s001.pdf-30-SCN3B
Genes (28): SLC17A5, SCO2, SLC16A2, SIX3, SCN4B, SCN9A, SCN5A, SHROOM4, SHH, SLC12A6, SERAC1, SETD2, SLC12A3, SEPSECS, SETBP1, SLC19A3, SCN4A, SLC12A5, SDHA, SLC16A1, SLC12A1, SDHAF1, SLC19A2, SLC13A5, SEC23B, SIN3A, SGSH, SERPINI1

Column: jamanetwopen-e2324380-s001.pdf-31-SLC1A3
Genes (32): SLC1A4, SLC6A8, SLC25A19, SLC33A1, SLC9A6, SMARCA2, SLC35A1, SLC3A1, SLC35A3, SNAP29, SMPD1, SLC46A1, SLC6A19, SMC1A, SLC35A2, SLC25A4, SLC20A2, SLC25A20, SLC2A1, SLC39A8, SLC25A12, SLC25A1, SLC35C1, SMARCE1, SMS, SLC25A22, SLC37A4, SLC6A5, SLC45A1, SLC25A15, SLC5A6, SLC9A9

Column: jamanetwopen-e2324380-s001.pdf-32-SNIP1
Genes (36): SURF1, STRADA, SUCLG1, STAG2, SPG7, ST3GAL3, AFG2A, SUOX, STXBP2, SOX3, SRPX2, SUMF1, SPG11, SOX5, SOX2, STT3B, STT3A, STIL, SNRPN, SRD5A3, SNX14, SSR4, STAR, STAMBP, SPR, ST3GAL5, SOX11, SUCLA2, SPINK5, STX11, SPATA7, SNX27, SPRY4, SOX10, SPAST, STS

Column: jamanetwopen-e2324380-s001.pdf-33-SYN1
Genes (30): SZT2, CRIPTO, TGFB1, TBCD, TGIF1, TIMM50, TBCK, TELO2, TMEM138, TBC1D20, TANGO2, TBC1D24, TGDS, TBCE, TCTN2, TCTN1, SYP, TACR3, THOC2, TCTN3, SYT2, TECR, TET3, TECPR2, TDP2, TBX19, TAT, TACO1, SYNJ1, TK2

Column: jamanetwopen-e2324380-s001.pdf-34-TMEM165
Genes (34): TUBA1A, TNK2, TSEN34, TRPM6, TMEM231, TREM2, TMEM67, TSEN15, TSFM, TSEN54, TRRAP, TRIP13, TREX1, TSPAN7, TRNT1, TMLHE, TMEM70, TPK1, TRAPPC6B, TRAPPC12, TSEN2, TMEM237, TMX2, TUBA3E, TRIM8, TRMT10A, TRAK1, TRIT1, TMEM216, TRAPPC4, TPP1, TRPM3, TRAPPC9, TRAF3IP2

Column: jamanetwopen-e2324380-s001.pdf-35-TUBB2A
Genes (36): WASHC4, UNC13D, VLDLR, UBA5, TUBB3, USP7, VAMP2, TXN2, VPS53, VDR, WARS2, VCP, UPF3B, UBTF, UBE2A, UPB1, UFM1, UQCC2, UNC80, WDR11, TUBB2B, TYROBP, TUBGCP6, VPS11, VPS13A, WAC, TUBG1, USP9X, UFC1, VARS1, VPS13B, UGDH, TUBB4A, TUSC3, UGP2, TUBGCP4

Column: jamanetwopen-e2324380-s001.pdf-36-WDR37
Genes (24): XK, WFS1, ZNF674, WDR4, XPA, ZNF335, WDR81, ZDHHC9, XPC, ZNF711, WDR73, ZNF81, WDR45, WDR62, ZNF592, ZFP57, ZIC2, ZNF142, ZC3H14, ZC4H2, ZNF41, WWOX, WDR45B, XPNPEP3

Column: jamanetwopen-e2324380-s001.pdf-38-CDON
Genes (28): CREBBP, GFAP, GABRB2, EPB41L1, CHRNA4, CLTC, FBXO11, CTNNB1, CIC, COL4A2, CHD2, EFTUD2, DYNC1H1, FGFR1, GPHN, GABBR2, GLUD1, DIAPH1, EEF1A2, CHD1, CHRNA2, CHAMP1, DEPDC5, EHMT1, GABRB3, DLL1, DNMT3A, GLI3

Column: jamanetwopen-e2324380-s001.pdf-39-GRIA4
Genes (22): KCNA1, KCNH2, KCNQ2, HMBS, KAT6A, GRIN2A, KCNT1, KMT2E, KDM4B, KCNQ5, KMT2D, MAST1, MAF, KMT2A, IFIH1, KAT6B, MYH3, KIF5A, MED13L, MACF1, GRIN2D, MYT1L

Column: jamanetwopen-e2324380-s001.pdf-40-NBEA
Genes (24): SMARCC2, SCN8A, SETD1A, NOTCH3, PHOX2B, PSEN1, PDCD10, SMC3, NF1, NSD1, NRXN1, PPP3CA, RYR2, PUM1, RAI1, RERE, OPA1, SCN3A, SCN1A, PTCH1, SMARCA2, SON, NEDD4L, SLC6A1

Column: jamanetwopen-e2324380-s001.pdf-43-Gene
Genes (18): LYL1, MORC4, ANKRD27, ROBO1, CLDN5, FZD5, GNAZ, NLRX1, CELSR3, MICALL2, HTR3A, CA5A, TCF12, PPARD, NCOR1, CTXN1, GRID2IP, ANKRD34B

Column: jamanetwopen-e2324380-s001.pdf-44-TMEM57
Genes (19): ZNF879, ZNF729, ATXN2, FBXO44, TRPM7, AGBL2, ACAD9, TRPC7, CAMSAP3, KHSRP, TWIST1, GLI3, BRINP1, BIRC6, HDAC3, CDH2, FBXL18, LMTK3, DDX47

Column: jamanetwopen-e2324380-s001.pdf-45-MAOB
Genes (21): SLC12A4, SEMA4B, ELAPOR2, PRPS1, ACOT1, TCEAL3, SLITRK2, NOPCHAP1, ATP6V1B2, ZNF488, CRACD, TNIP1, NXT1, THAP11, ZDHHC15, PAM, BNC2, PLXNB3, INO80, ARIH2, USP51

Column: jamanetwopen-e2324380-s001.pdf-46-CACNA1F
Genes (21): PRPF31, CSMD1, CUL3, ITM2C, CHRM2, CAMKK1, SIPA1L1, OTUD6A, MAP3K15, CPSF1, PPFIA3, SCUBE1, RPS4X, GNL3L, MEST, SYTL5, DPYSL2, KLHL13, MXRA5, STK3, NOTCH2

Column: jamanetwopen-e2324380-s001.pdf-47-TMEM151A
Genes (18): NEURL4, ALKBH1, TNRC6A, ANLN, TUBA8, RYK, PLXNB3, SNRNP200, YBX3, XKR6, DNAJC4, ZBTB38, SLC2A8, FIZ1, MCTP1, HELB, FAF1, PDE4C
